Source: Rummagene, which extracts columns of genes from supplementary tables. Genes are given as human symbols even where the study used another organism, and not in the table's order.

Genes (668): PTK2B, LBR, TRIM2, SH3BGRL2, PDIA2, SDC1, TRAM1L1, ITGA2, TLE1, TBC1D10A, MILR1, MLXIP, CLMN, SH3PXD2B, SLC19A3, MYL9, ELL, PLCL2, INO80C, MN1, PPP2R3A, AP2S1, MDFIC, INSIG1, TCAF1, MAGI3, ALOX5AP, ADK, TNFAIP2, SEMA4C, EHBP1, SYNGR1, RASGRF2, SLC19A1, MGST3, AHRR, GALNT2, SPTLC3, RGS10, CMTM6, MED12L, MKI67, SCD, MYCN, TRIO, ANKDD1A, SNAP29, AIG1, KCNK5, CMTM3, ROR2, CATSPERG, MEAK7, GNL3, PLCXD2, EGFR, IDH2, PTPRF, DGKD, TLR5, EPAS1, FHDC1, PXYLP1, CAPN11, ATAD1, NBPF8, SH2D3C, MITF, EXPH5, TENT5B, CAB39L, AIF1L, PSG11, LGMN, PIEZO1, CST6, HMGCS2, PXDN, RNF182, ST3GAL1, OPTC, MFHAS1, CISH, DAAM1, SLCO2A1, SGK3, SLC39A8, BAG1, CHN2, PDCD1LG2, MYC, RAPGEF1, SLC2A12, RIF1, SSBP2, PMEL, ARRB1, KLF13, TPK1, EBI3, LLGL2, MRPL4, CALD1, TBXA2R, KCTD7, SLC15A3, WDR91, RYBP, MMP19, AFAP1L2, HARBI1, SSBP3, AHNAK, ABHD12, PPM1G, GOSR1, CDK18, INSYN2A, NOG, COTL1, IGDCC3, NUP210, CDK19, PODXL, APBB1IP, YIPF2, NR2F2, PPM1F, SMAD3, TRERF1, STKLD1, AMZ1, PHGDH, SCNN1B, TCF7L1, PAPSS1, KIAA0040, DAGLB, CLIC4, GNAI1, CCDC66, CFB, AKAP10, SLC44A2, ARF5, BTBD10, ZC3H7B, ACAN, FZD10, SLC35D1, RALGDS, KIDINS220, CNOT12, KLF6, SERPINF1, TNS3, CLDN4, ASAP2, RBM47, SYNJ1, NRP2, PKP2, ZNF395, DRC10, CDYL, CST3, CMYA5, ALDH1A3, CUEDC1, CDK7, MSX2, ARL5A, FAM151B, SMAGP, ACSF2, JPH2, SLC2A10, SLC67A2, XDH, SCHIP1, SAMD4A, MAPK13, GGCT, XYLT1, NAA40, LZTS1, DENND1A, CREB3L2, ARK2N, BMS1, ASCL2, SLC3A2, USP47, LPAR3, RBPJ, SLC38A1, SLC7A10, ADORA2B, ADAM8, ADAMTS1, COL1A2, EPHB1, ANKRD2, TMEM98, ERMP1, KATNBL1, PGCKA1, INPP5A, TRIM71, URB2, INPP4B, EPB41L1, OSBPL3, ARL4C, MYCBP2, ARL6IP5, APMAP, UIMC1, SPSB4, PDE7A, TXNDC16, FHL2, EPS8L1, ITSN2, SH3BP4, TUBB2B, MYH9, ISM2, VTCN1, TIMP2, UPP1, PROM1, ARHGAP8, IFFO2, RAB6B, UNC13D, KPNA6, C10orf90, KRT7, RIN2, CDCA7, CTSL, CRYZL1, IMPA2, MGST1, CHGA, MRPL38, RND3, UBE2F, TNIP1, LGALS3BP, EHD3, SRI, F3, SIGLEC6, MAGEF1, TLE4, MED18, ADGRL3, SLC27A6, VDR, FASN, SPATA31G1, RAB11FIP1, PGC, DYSF, BRCA1, ETF1, OAF, TFPI, PKN1, SLC6A2, LPCAT4, PPFIBP2, MSH6, ARHGEF2, TDRP, GNAQ, IRF6, CD59, BAIAP2, CDK1, FAT2, SPC24, NEK7, S100A10, MNT, ACTL6A, ID3, COL21A1, DOCK5, L3MBTL1, LHPP, TRIB3, STK24, MYEOV, RTKN2, DSC1, COL12A1, PSG4, AXIN2, SPATA9, STK17B, BNC1, RNF144B, PLOD1, BEND3, ADPRH, ZNF572, CFAP300, NABP1, FBLN2, C12orf75, KRT19, ABHD6, ALPL, TNS1, ANGPT2, TRIM14, IGSF5, MYOZ3, DOCK9, MGLL, PARD6B, PPP1R9A, PDIA5, ABCA4, CBLC, PTPN1, MBD2, ACKR3, DUSP14, SNAP91, PLAC8, GTF2IRD1, DDX60, C3orf52, PSTPIP2, CITED2, MRAS, PFKP, PLXNA2, LAIR2, NACAD, COL4A2, OTOGL, SLC35C1, RCC2, DFFB, COL5A1, SWI5, CTNNB1, GDF15, PIK3C2B, AFF1, ORC6, REEP1, AZIN1, RBM6, HAS3, ERRFI1, VAV1, ABCB1, DNAJC18, OLFML1, ZFTA, HSPG2, PHYKPL, PALLD, ARHGAP17, SIK3, SLC22A23, TEAD1, CDC42EP3, PLEKHG6, KAT2B, SFRP1, LAMA5, ACVRL1, SUSD2, ARHGEF10L, ZSCAN21, SEMA3C, LRCH1, PREP, TMTC4, XRCC2, HDHD3, FAM76A, FIGN, RNF217, MYO1E, AGAP1, MAP7D1, CENPU, VSTM5, CPOX, EPN3, MBNL2, SH3GL3, SLC6A9, EPO, INSIG2, RIPK4, ABCA3, CTSV, CTSB, WFS1, TERF2, PTTG1IP, CDKN1C, EPHX3, LRRN1, SIPA1L2, ARHGEF16, LY6D, PLD1, SH3RF2, ST14, P2RY2, KISS1, RNF170, KIF14, RASL11B, LAMC1, PRDM2, TASOR, DIAPH3, EEIG2, IL27RA, INPP4A, MTHFR, ITLN2, CDPF1, SLC2A3, ATF7IP2, FZD5, UBALD2, RHOH, SMYD2, FGFR4, LOXL2, CDADC1, BMAL1, CCNE1, TRAF3, IQSEC1, TRPV6, RBL2, PRSS27, ODAPH, CHMP6, ZNF367, ZNF850, CDH24, ENTREP1, SERPINB6, PPP1R15B, SOCS6, RCOR3, TNNI2, ANGPT1, TPPP3, NUP205, CSF1R, FUT3, CPEB4, DIO2, ERBB3, MUC19, HMCN2, TIMP3, PLAU, SYNE3, ENDOD1, MED16, NCOA1, PABIR1, NMNAT2, FANK1, CD44, ARMC3, MTCL2, CD55, CACUL1, DNAL4, FN1, PTK2, HS6ST1, ADAM19, DDC, PEAR1, SCARB1, SC5D, TIGD2, CTBP2, CGN, TCEA3, CDC42EP4, MGAT3, ATP6V1B2, FLNB, PDLIM1, SLC44A1, BIK, GPR155, GATB, WDR25, H1-2, ATRAID, MFSD6L, RMND1, CACNG4, ITPK1, SLC27A2, ZBTB8B, G3BP2, INA, BRWD1, EVI5, ABHD17C, LGALS8, UBAC1, CDK2, CAP2, RAD23B, SEC31B, WSCD1, RHOBTB3, POR, ANXA8, ANXA8L1, TNFAIP1, ANKRD50, MACC1, TARBP1, EIF5A2, MATCAP1, PLCG1, TRAM2, ERAP1, LGALS14, CALM2, VOPP1, AJAP1, SERBP1, PSG1, RPL39L, DKK2, MAP4K4, DSEL, MCHR1, SOX13, TSPAN1, RUVBL1, PTPRM, PPM1L, HTR1D, CNPY3, LDLR, TKT, RHOBTB2, RNF223, ACER3, SPIDR, HADH, RIMKLA, SLC8A1, TACC2, GNA14, KEL, CDC14B, TAP1, ESYT3, ARHGAP24, CRIM1, DRC11, CCKBR, MFSD6, IFNGR1, IQGAP3, JADE1, MANBAL, CDCA7L, RAB20, SERINC2, LYN, FNDC3B, HIF1A, ALDH3B1, MYO7A, SMPDL3B, TPM1, LRP2, ERP27, MRPL23, SYT16, MTHFD1L, FABP7, HAUS8, HIP1R, HIP1, CLTB, TMX1, SLC39A14, CLDN10, DOCK4, PDLIM5, LIFR, NPPB, DCTD, SNX27, POLH, ELOVL4, MTX3, TMEM45B, NFATC2, VGLL3, DDX28, C1QTNF6, TPR, XYLB, IGF2BP3, CORO2A, DSP, CCDC81, SHISA5, TBL2, VAMP5, FGFR2, CYRIB, PRKD2, SNX9, GOLGA5, TLCD5, METTL18, BRF2, RALB, BATF, SLCO4C1, SYDE2, TCF7, MME, SMARCA2, C1S, IL6, PRKCZ, LRP5, GAS6, ZNF362, ACOT11, TLE6, PLCXD3, TGM2, NFYB, ADAM9, ATP7B, ANXA1, DAZL, TTC23L, SYT17, GUCY1A2, SARDH, USHBP1, ERGIC1, A4GALT, CCND1, CCNDBP1
Column: elife-52504-supp6.xlsx-TEAD4_motif_in_OCR_around_DEGs-Gene_ID
Caption: enriched at loci encoding key trophoblast marker genes such as ITGA2, KRT7, and EGFR (**Supplementary file 6**)  DEG cluster 1 to 6 genes that contain naïve hTSC-specific ATAC-seq peaks with TEAD4 transcription factor binding motif

Genes (604): ALDH1L1, ABCA1, DLG3, HYAL4, ATP12A, CDIP1, NR2F1, NRN1, PLCB4, KLHDC7A, PPP2R2D, INO80D, LGR6, DIAPH2, ANAPC16, MXRA5, PENK, FSCN1, ZNF577, MYSM1, AOX1, ZNF614, MPP2, SMIM3, ACOXL, PAPSS2, BCL11B, GNAL, CRIPTO, DENND1C, TGFB3, PRR15, ITLN2, PACRG, ALOX15B, GRPEL1, GIPC2, SAV1, SDSL, MAP2K5, NAALAD2, FUCA1, ATP11C, NTMT1, TMPRSS11E, CXXC4, KIF9, CATSPER4, TCEANC, MYO5A, ZNF730, KLF11, RARB, ZBTB3, PLEKHB2, POLR2D, STX18, RRAS2, MYOZ1, ZNF649, OLFM2, EPHB2, CD320, IPMK, SAA1, CRYBA4, COL1A2, DNMBP, UNC93A, ZNF610, TULP2, DNMT3A, MAN1C1, MEIS2, ZFP42, CRB1, KIZ, ZNF487, LRP4, PIGL, GCAT, AMER1, LYZ, COX5A, CCDC63, UNC13A, TBC1D23, FAT1, JAK1, TBC1D17, SHROOM3, GNPDA1, SERPINH1, SUSD2, ACTC1, SLC17A9, ZNF350, MAP1B, ZRSR2, ZNF273, GCNT2, DEPTOR, SLC47A1, AK4, ZNF701, FSTL4, ATG13, NFE2L1, LEFTY2, GRM4, PCDH19, MB, LINGO1, MICB, SPSB2, PDE1A, DPPA2, MEST, ABLIM1, RPL3L, ANO3, SGPL1, C16orf54, FBP1, COL12A1, KLK10, ARHGAP42, VCAM1, RORA, SAMHD1, USP28, SLC25A42, NKX1-2, GPM6A, PLIN3, SRPX, RAMP3, MEDAG, ELF2, MDK, MYBL2, PTCHD1, USP13, SLIT3, TRIM8, DTNB, ZFYVE9, SYNPO2, ABHD12B, HIVEP2, ZNF442, CEP135, RESF1, FXYD4, NLRP12, TSPAN11, PCSK9, ZEB2, RB1CC1, TBL1XR1, IL34, TMEM37, SHISAL2B, ZNF532, CAPN13, LSAMP, FHL1, RAB5A, LYST, EML6, NCR1, PDGFRA, HEY2, LRIG2, TXLNG, ZNF18, RPP14, SMPDL3A, ZNF827, NRP2, PLS3, TRIM22, TUBB4A, ACVR1C, TRIM60, SCGB3A2, TRMT9B, CDA, TDP2, PRPS1, MCHR1, SMO, KLF4, CCDC80, SEMA3E, TIMCC, IQGAP2, CEP15, ZNF665, KCNJ8, MBOAT1, WLS, SYK, ZNF44, ATP8B2, CD81, KLHL18, CELF2, BCL2L11, FBN1, ZNF836, CD1D, ZGRF1, NANOG, MSH6, ATP8A2, SCNN1A, MRC2, MSRB3, PDPR, PRDM14, CNTN6, VILL, CHD1L, ACSL3, NHSL1, TSPYL5, ACKR3, CPT1A, ZNF627, DDX25, KCNA4, RNF113A, C7orf57, TSPAN5, GAP43, PMP22, BICD1, MTHFD2, SYN3, ANKRD45, FAM124B, SERINC5, MT1HL1, MRPL34, ZNF397, ZFHX4, NAPEPLD, ZNF527, PTPRK, CNTFR, GABRA5, TAGLN3, PBX1, ZNF674, RYR1, ALKBH1, PIAS1, ZNF90, DENND3, NOVA1, PSEN2, BNC2, TMEM220, NTF3, WARS1, RNF146, NUDT4, CPXM2, SOCS2, MN1, IZUMO2, ACBD7, FRMPD3, SLC48A1, HK2, CALB1, ZNF732, OLAH, RAP2B, CENPA, KDM3A, SEPHS2, TENT5B, SMCO4, NSD1, CGNL1, SKIL, OLFML3, SLITRK2, ACTL8, KIF26A, KLRG2, SLC4A11, ZNF324, TSC22D3, NLRP9, SPARC, TPST2, PTPRN2, NR5A2, MEIS3, FLRT3, TBC1D16, TNNC2, SLC35F6, GFPT1, BCL11A, ORC1, DCPH1, BBS12, ARRDC2, IRAK1BP1, ZBTB44, ZCCHC8, ARHGAP12, COL6A3, HMGB3, ATXN7L1, SLC25A44, CALCR, RAP1GAP2, PRRX1, LEF1, CXADR, INSYN2B, LRATD2, GABRP, PROM1, PLA2G2A, DUSP16, APOO, FOXP1, GPRC5B, ZNF296, VANGL2, BCL2L1, RNF125, BARD1, SLC16A9, CHP1, SLC5A5, NPHS1, ACTA2, AKAP12, CDCA7L, GPR27, ZNF565, SLC7A4, SLC52A3, SP4, ADGRG2, PDE1C, FAXDC2, DPF1, SORBS1, SIRT1, CD53, KCP, H2BC13, MT1X, ATXN1, PRODH, MAPK13, PITPNC1, ELF3, PTGIS, PTP4A3, ZBTB20, FZD5, EFR3B, OTX2, ZSCAN10, HARBI1, IFI16, WNT3, TRIML2, STMN1, MID1IP1, ZNF571, LRRC2, HUS1, TAF12, PDE6G, AIPL1, PRDX1, COL5A1, TENM4, CDH6, ABCC10, GPC4, B4GALNT1, EMP1, NFYC, ZNF695, PLAAT4, SLC39A10, ZFP57, PPP1R14A, EEIG2, ZFR2, GUCY2C, ATG16L1, EPHX3, NBPF11, HTR3A, RASSF4, BEND4, PARVB, NXN, ETV3, RASGRP2, ZNF486, ADAMTS8, OCLN, HEATR6, FA2H, SLC25A4, C3, ZNF552, MSX1, SPMIP5, FGFR3, BRINP3, CLIP3, ECRG4, ZNF460, CACNA2D2, PSORS1C2, PKNOX2, OVOL2, ADAM33, RIMBP2, STOM, ZNF75A, ZNF232, LBH, LDHD, COL2A1, TOMM7, NTRK2, A2M, PCDH9, GALNTL6, ZNF100, RIMKLB, UGP2, PROS1, ZNF318, TMEM143, ENPP2, UACA, SLCO4C1, LRRC4C, CHODL, PHKA1, SALL2, ZNF878, GRIA1, FBLN7, AGL, ABCA3, C1S, SALL4, FILIP1, HS3ST5, RIN2, FGF2, NPM1, XDH, NQO2, IBTK, COL5A2, EPB41L1, KIF12, MEIS1, FAM20A, GMFB, AIFM3, ING4, TSTD2, VRTN, NCKAP5, DBP, NPTX1, ZNF608, SLC15A1, PIF1, FOXO1, ARHGEF10L, HNF4A, NBPF9, KCNQ5, BMP2K, MND1, CD82, ULK2, KLF7, APELA, BRWD3, KDM2B, DHX35, BMPR1B, TRPS1, DPPA4, BCL2L14, GJB5, AIRIM, SEMA3C, KDM6A, SIRAL2, SEC23A, NOS1, WIPF3, EGFLAM, VSNL1, DKK2, SPSB4, ATG3, NRCAM, ATG14, EPHA4, FAM107A, FOLR3, TNK2, KLHDC8A, UNC5B, VSIG10, CCDC160, P4HA1, LRRTM4, CRYM, ZNF574, ZNF765, EID3, VTCN1, GJA1, HDAC7, C9orf85, F3, SSBP2, EAPP, FAM120C, TAX1BP1, VPS18, G3BP2, HELB, UGT3A2, GHITM, GPR85, OTUD1, KCNC4, RAB3B, SEMA4A, FABP6, RFTN2, TMEM41B, NETO2, PLA2G4A, JAG1, VWF, ACVR1B, PTPN5, PIAS2, PDHX, APOC1, RCHY1, CR2, BOC, MYOZ3, TBX22, CHST12, AASS, ZIC4, SV2C, PIK3IP1, ADORA2B, VASH1, CD44, INPP5D, ZNF540, DISP1, POMGNT2, CPNE9, TEC, TERF1, TCIM, TNFRSF8, ZIC1, NEFM, CHGA, GCNT1, BEST4, ZBTB16, N4BP2, SNAP25, COL3A1, ZNF766, TRIM2, YPEL2, ST6GAL1, DNAJC27, ADAMTSL1, NODAL
Column: elife-52504-supp5.xlsx-Peak_with_DEG_cluster1_in_Less-Gene_ID
Caption: at key pluripotency regulators in naive hESCs, including KLF4, NANOG, and DPPA2/4 (Figure 4C; **Supplementary file 5**)  DEG cluster one genes that contain naïve hESC ATAC-seq peaks with TEAD4 transcription factor binding motif

Paper: PMC7062471
